Gene lists read by software from the paper's tables and supplementary files (Rummagene). Names were converted to human gene symbols, whatever the organism studied; row order is not kept.

Genes (5): HLA-DPA1, HLA-DPB1, HLA-DQA1, HLA-DQB1, HLA-DRA
Column: 1471-2164-13-378-S1.xls-Supplemental_Table_5-Unnamed_2
Caption: four-digit ambiguous with exon 2,3,4 typing (class I) and exon 2 typing (DRB) [Table **1**]  Additional file 1: Table S1 In silico model of typing resolution for standard SBT genotyping assays which assess exons 2,3, exons 2,3,4 (class I) or exon 2 (DRB). Table S2 - Primer sequences used for additional HLA class II loci typing. Table S3 - Primers used. Table S4 - Read numbers recovered per sample and amplicon in both genotyping experiments. Table S5 - Read numbers recovered per sample and amplicon in preliminary class II additional loci experiment. Table S6 - Class I genotyping results from the second experiment. Table S7 - DRB genotyping results from the second experiment. Table S8 - Additional class II amplicon genotyping results. Table S9 - Primers used for Sanger sequencing of novel KTS02 HLA-C allele. Table S10 - Cost estimate for cSBT at a variety of multiplexing levels  Click here for file

Paper: PMC3575390
